Source: Rummagene, which extracts columns of genes from supplementary tables. Genes are given as human symbols even where the study used another organism, and not in the table's order.

Genes (16): IL2, STAT5B, STAT3, IL10RA, IL20, TSLP, TYK2, PTPN11, CSF2, IL22RA2, STAT5A, JAK1, IL17D, IL10RB, STAT1, IL20RB
Column: Table_1.docx-0-Infiltrates
Caption: IL24, but negatively correlated with IL10 in specific cancers ( Figure 2B ) ( **Table S1**)  Click here for additional data file

Paper: PMC9304570
